Paper: PMC6046077
Source: Rummagene, which extracts columns of genes from supplementary tables. Genes are given as human symbols even where the study used another organism, and not in the table's order.

Column: TJP-596-2747.nxml--Interaction_factor
Caption: A, schematic representation of DISC**1**  DISC1 interactors: the DISC1 interactors shown in Fig. 1 are given alongside their full names and the references first establishing their interactions with DISC1DISC1APPBBS4FEZ1GRB2GSK3ITPR1 mRNAKALRNKIF5ALIS1NDE1/NDEL1PCM1PCNTPDE4/PDE4BTNIKTRAK1/2
Genes (11): APP, BBS4, DISC1, FEZ1, GRB2, KALRN, KIF5A, PAFAH1B1, PCM1, PCNT, TNIK
